Source: Rummagene, which extracts columns of genes from supplementary tables. Genes are given as human symbols even where the study used another organism, and not in the table's order.

Genes (23): TAPBP EIF4E DCUN1D2 PALM DAXX AKR1E2 NEDD4L PAX9 HSD11B1 D2HGDH HOXC4 PLAC9 ZG16B NAPRT GPR35 ABAT RABGAP1L SNAPC2 SHOC1 BMP4 IBA57 CPN1 FILIP1
Column: KEPI_19_2416345.nxml-Table_2-Genes; KEPI_A_2416345_SM8364.xlsx-SupplementalTable3-Unnamed_8

Genes (10): CSNK1D HK1 PRPF8 AGO2 LINGO3 DHX16 SLC7A5 SLC7A11 ANKS3 CA12
Column: KEPI_A_2416345_SM8364.xlsx-SupplementalTable6-Unnamed_3

Genes (15): PARD6G UBE3A MGARP AKAP13 SEC16A TLX2 OCIAD2 NIBAN1 RASIP1 SNTG2 EPHA5 PEAK1 TOLLIP USP42 NYAP1
Column: KEPI_A_2416345_SM8364.xlsx-SupplementalTable7-Unnamed_3

Paper: PMC11492674
